Paper: PMC10189424
Gene lists read by software from the paper's tables and supplementary files (Rummagene). Names were converted to human gene symbols, whatever the organism studied; row order is not kept.

Column: main.nxml--Designation; main.nxml--Criterion
Caption: **Table 4**  Combined weights project procedure by participants of the studyC1C2C3C4C5C6
Genes (5): C6 C5 C2 C4A C3
